Gene lists read by software from the paper's tables and supplementary files (Rummagene). Names were converted to human gene symbols, whatever the organism studied; row order is not kept.

Genes (88): AIRE, BST2, C1R, C1S, CASP3, CASP8, CCL2, CCRL2, CD164, CD276, CD36, CD40, CD44, CD58, CD63, CD99, CDH5, CDKN1A, CFB, CFI, CHIT1, CLEC5A, COL3A1, CR1, CTSL, CXCL1, CXCL14, CXCL2, CXCL3, CXCL8, ENG, F12, FOXJ1, GPI, ICAM1, ICAM3, ICOSLG, IFITM2, IL13RA1, IL13RA2, IL1RAP, IL7R, IRAK2, IRAK4, IRF3, ITGA1, ITGA2, ITGA4, ITGA5, LAMP1, LGALS3, LIF, LTBR, LTF, LTK, MCAM, MUC1, MYD88, NFATC1, NFATC4, NOD1, NT5E, OSM, PLAUR, POLR1G, PRF1, PTGS2, RELB, RUNX1, S100A8, SAA1, SBNO2, SERPING1, SOCS1, SPP1, TGFB2, THBD, THBS1, TICAM2, TNFAIP3, TNFRSF10C, TNFRSF12A, TNFRSF14, TNFRSF1A, TNFSF14, TREM1, ULBP2, VEGFA
Column: sj-doc-5-tam-10.1177_17588359221127678.doc-3-
Caption: sj-doc-5-tam-10.1177_17588359221127678 – Supplemental material for Cancer immune profiling unveils biomarkers, immunological pathways, and cell type score associated with glioblastoma patients’ survival  Click here for additional data file

Genes (9): AKT3, ALCAM, CD24, IGF1R, KLRC2, KLRK1, MAPK8, NCAM1, SELL
Column: sj-doc-5-tam-10.1177_17588359221127678.doc-3-4

Genes (39): C1QA, C7, CASP1, CCL28, CD1D, CD53, CD9, CFD, CLEC5A, CXCL14, CXCL16, CXCR4, ELK1, ETS1, F13A1, FCER1A, FCER1G, FPR2, IFI35, IKBKE, IL1RAP, IL7R, INPP5D, ITGAX, ITGB1, LGALS3, MEF2C, MRC1, PRF1, PSEN2, PTPRC, RELB, SIGLEC1, SPP1, TICAM2, TLR1, TLR6, TNFRSF14, VCAM1
Column: sj-doc-5-tam-10.1177_17588359221127678.doc-6-280_genes_associated_with_patient_survival_univariate_analysis_p_0_05_submitted_to_the_LASSO_regression_with_Cox_proportional_hazards_model

Genes (37): C3, CASP8, CCL2, CD14, CD81, CD84, CD96, CEBPB, CMKLR1, CSF3R, CXCL8, CYBB, FOS, GTF3C1, HCK, ICOSLG, IL15RA, IL16, IL1R1, IL2RG, IRF2, KLRC2, LILRB1, LY96, PIK3CD, PSMB10, PSMB8, SYK, TAP1, TAP2, THBS1, TNFAIP3, TNFRSF11A, TNFRSF13C, TNFRSF1A, TNFSF12, TOLLIP
Column: sj-doc-5-tam-10.1177_17588359221127678.doc-6-280_genes_associated_with_patient_survival_univariate_analysis_p_0_05_submitted_to_the_LASSO_regression_with_Cox_proportional_hazards_model_1

Genes (40): ATG7, C1R, C1S, C3AR1, CARD9, CASP3, CCL20, CD163, CD164, CD180, CD244, CD33, CD44, CD58, CD63, CD86, CLU, COL3A1, CSF2RB, CX3CL1, CXCL13, GZMH, IL13RA1, IL32, IL3RA, IL4R, IRAK2, IRF1, MAP2K1, NFKBIA, NT5E, PECAM1, PLAU, PPARG, SBNO2, SERPING1, SH2D1A, STAT2, TLR2, TLR7
Column: sj-doc-5-tam-10.1177_17588359221127678.doc-6-280_genes_associated_with_patient_survival_univariate_analysis_p_0_05_submitted_to_the_LASSO_regression_with_Cox_proportional_hazards_model_2

Genes (39): BST1, CCL5, CCL7, CCL8, CD40LG, CDH5, CLEC7A, CXCL11, CXCL12, DUSP6, ENG, FCGR2B, IFITM2, IFNAR1, IL10, IL17RA, IL2RA, IL6R, IRAK1, ITGAL, ITGAM, JAK3, JAML, KLRB1, LAMP2, LIF, MCAM, MNX1, MUC1, NCAM1, SAA1, SLC11A1, TGFB1, THBD, THY1, TNFSF14, TRAF3, TREM1, UBC
Column: sj-doc-5-tam-10.1177_17588359221127678.doc-6-280_genes_associated_with_patient_survival_univariate_analysis_p_0_05_submitted_to_the_LASSO_regression_with_Cox_proportional_hazards_model_3

Genes (36): ADA, AKT3, ATF1, BST2, BTK, C1QB, C2, CD276, CD34, CD4, CD68, CD99, CFB, CFI, CTSL, CXCL1, ELANE, FCGR2A, HAVCR2, ICAM2, ITGA5, LCP1, LTBR, MAPKAPK2, MARCO, MX1, OSM, PDGFRB, PSMB9, TAPBP, TFE3, TMEFF2, TNFRSF10B, TNFRSF12A, TNFRSF1B, TNFSF13
Column: sj-doc-5-tam-10.1177_17588359221127678.doc-6-280_genes_associated_with_patient_survival_univariate_analysis_p_0_05_submitted_to_the_LASSO_regression_with_Cox_proportional_hazards_model_4

Genes (40): APP, BAX, CCL13, CCL24, CCR1, CD207, CD37, CD59, CDKN1A, CHUK, CSF1, CSF1R, CXCL10, CXCL3, CXCL6, FADD, FCGR3A, FN1, GNLY, IFITM1, ISG20, ITGAE, LAMP1, LAMP3, LILRB2, LILRB3, LTF, LY86, LYN, MSR1, MYD88, NFKB2, NOD1, PPBP, PYCARD, RELA, RUNX1, S100A8, STAT4, TLR3
Column: sj-doc-5-tam-10.1177_17588359221127678.doc-6-280_genes_associated_with_patient_survival_univariate_analysis_p_0_05_submitted_to_the_LASSO_regression_with_Cox_proportional_hazards_model_5

Genes (37): A2M, ANXA1, C1QBP, CCR2, CCR5, CD274, CD3E, CD47, CD48, CD74, COLEC12, CTSS, CXCL2, CXCL5, CXCL9, DPP4, EGR1, HAMP, ICAM1, IFI27, IL10RA, ILF3, IRF5, ITGB2, LAG3, LAIR2, LRP1, MIF, NCF4, NLRP3, NRP1, PDCD1LG2, PIK3CG, PLAUR, SELPLG, TNFSF13B, TNFSF8
Column: sj-doc-5-tam-10.1177_17588359221127678.doc-6-280_genes_associated_with_patient_survival_univariate_analysis_p_0_05_submitted_to_the_LASSO_regression_with_Cox_proportional_hazards_model_6

Genes (12): CD207, CHUK, CTSL, CXCL14, IFITM1, IL13RA1, ITGAE, MAP2K1, PSEN2, THY1, TNFRSF13C, TNFSF14
Column: sj-doc-5-tam-10.1177_17588359221127678.doc-7-12_genes_based_predictive_signature_c-index_0_72

Paper: PMC9791289
